Paper: PMC6509829
Source: Rummagene, which extracts columns of genes from supplementary tables. Genes are given as human symbols even where the study used another organism, and not in the table's order.

Column: 12859_2019_2861_MOESM2_ESM.xlsx-miRHomology-sponge_1
Caption: As shown in Fig. **2**  The predicted miRNA sponge interactions by the 8 built-in methods. (XLSX 49 kb)
Genes (43): TP53INP1, SMAD3, BACE1, ZEB2, CCNE1, ETS1, WDR37, DNMT3B, YAP1, VEGFA, FBXW7, KRAS, BCL2L2, KLHL20, MYB, AKT1, ZEB1, KLF11, TCF7L1, KLF4, RECK, CREB1, CCNE2, CDC25A, ZFPM2, NOTCH1, SNAI2, DNMT3A, ELMO2, RUNX2, SMAD2, BCL2, BDNF, FOXO1, PIM1, PTEN, WASF3, NFIA, MITF, CDK6, EIF4E, E2F3, SMAD4

Column: 12859_2019_2861_MOESM2_ESM.xlsx-miRHomology-sponge_2
Caption: As shown in Fig. **2**  The predicted miRNA sponge interactions by the 8 built-in methods. (XLSX 49 kb)
Genes (63): ETS1, SERPINE1, HMGA1, TP53INP1, PURA, E2F1, KLHL20, BCL2L11, ZEB1, SOX4, NFIA, KDR, THRB, ZBTB4, CCNE2, MAPK14, HMGA2, YAP1, ZEB2, WASF3, RUNX2, GSK3B, MECP2, E2F3, TIMP2, KLF4, CCND2, TWIST1, ELMO2, FGF2, BMI1, SMAD4, VEGFA, UVRAG, TCF7L1, DLC1, CCNE1, ZFPM2, WDR37, AKT3, CASP3, CCND3, BCL2, FOXO1, CDC25A, BIRC5, PHLPP1, BDNF, BCL2L2, KAT2B, ADAM12, SNAI2, MITF, CDC42, PPARA, SMAD2, PTEN, DNMT3B, DNMT3A, KLF11, PIK3R1, FBXW7, RECK

Column: 12859_2019_2861_MOESM2_ESM.xlsx-pc-sponge_1
Caption: As shown in Fig. **2**  The predicted miRNA sponge interactions by the 8 built-in methods. (XLSX 49 kb)
Genes (18): PTEN, BDNF, EIF4E, FOXO1, ZFPM2, CDK6, PIM1, DNMT3A, CDC25A, ZEB1, ZEB2, MITF, E2F3, NFIA, NOTCH1, RECK, TCF7L1, MYB

Column: 12859_2019_2861_MOESM2_ESM.xlsx-pc-sponge_2
Caption: As shown in Fig. **2**  The predicted miRNA sponge interactions by the 8 built-in methods. (XLSX 49 kb)
Genes (21): TCF7L1, E2F3, CDC25A, ZEB2, ETS1, DNMT3B, BCL2, CCNE1, CCND2, KLF11, RECK, DLC1, TWIST1, BIRC5, SNAI2, KLHL20, ZEB1, TIMP2, FOXO1, ZFPM2, CCNE2

Column: 12859_2019_2861_MOESM2_ESM.xlsx-sppc-sponge_1
Caption: As shown in Fig. **2**  The predicted miRNA sponge interactions by the 8 built-in methods. (XLSX 49 kb)
Genes (15): CDC25A, ZEB2, FOXO1, E2F3, DNMT3A, MITF, NFIA, NOTCH1, CDK6, EIF4E, ZFPM2, BDNF, MYB, ZEB1, PTEN

Column: 12859_2019_2861_MOESM2_ESM.xlsx-sppc-sponge_2
Caption: As shown in Fig. **2**  The predicted miRNA sponge interactions by the 8 built-in methods. (XLSX 49 kb)
Genes (16): ZEB1, CCNE1, DNMT3B, BCL2, E2F3, ZEB2, CDC25A, CCND2, SNAI2, TIMP2, DLC1, FOXO1, CCNE2, RECK, ETS1, ZFPM2

Column: 12859_2019_2861_MOESM2_ESM.xlsx-hermes-sponge_1
Caption: As shown in Fig. **2**  The predicted miRNA sponge interactions by the 8 built-in methods. (XLSX 49 kb)
Genes (17): NFIA, E2F3, FOXO1, ZEB2, ZEB1, BCL2, SMAD4, PTEN, RECK, MYB, TCF7L1, VEGFA, ZFPM2, FBXW7, PIM1, BDNF, ELMO2

Column: 12859_2019_2861_MOESM2_ESM.xlsx-hermes-sponge_2
Caption: As shown in Fig. **2**  The predicted miRNA sponge interactions by the 8 built-in methods. (XLSX 49 kb)
Genes (21): CDC25A, E2F3, FGF2, KLHL20, ZFPM2, KDR, DLC1, SNAI2, ZEB1, CCND3, ETS1, GSK3B, TWIST1, WASF3, PTEN, CCNE1, UVRAG, ZEB2, CDC42, FOXO1, WDR37

Column: 12859_2019_2861_MOESM2_ESM.xlsx-ppc-sponge_1
Caption: As shown in Fig. **2**  The predicted miRNA sponge interactions by the 8 built-in methods. (XLSX 49 kb)
Genes (35): SNAI2, ZFPM2, RECK, PTEN, TCF7L1, E2F3, KLF11, EIF4E, KRAS, BCL2L2, KLF4, CREB1, NOTCH1, MITF, DNMT3A, CDC25A, KLHL20, VEGFA, CCNE2, ELMO2, BACE1, ETS1, DNMT3B, SMAD3, CCNE1, SMAD4, PIM1, NFIA, BCL2, MYB, FOXO1, WDR37, CDK6, ZEB2, ZEB1

Column: 12859_2019_2861_MOESM2_ESM.xlsx-ppc-sponge_2
Caption: As shown in Fig. **2**  The predicted miRNA sponge interactions by the 8 built-in methods. (XLSX 49 kb)
Genes (43): GSK3B, TP53INP1, ZFPM2, RECK, SMAD2, ZEB2, RUNX2, WASF3, PTEN, CCNE1, FGF2, TIMP2, KLF4, ADAM12, CCND2, ZBTB4, VEGFA, KAT2B, BCL2, E2F3, BMI1, KDR, CCND3, TCF7L1, SNAI2, KLHL20, WDR37, BCL2L11, E2F1, BIRC5, PPARA, TWIST1, CDC25A, KLF11, FBXW7, ETS1, FOXO1, CCNE2, ZEB1, DLC1, MITF, DNMT3B, CASP3

Column: 12859_2019_2861_MOESM2_ESM.xlsx-muTaME-sponge_1
Caption: As shown in Fig. **2**  The predicted miRNA sponge interactions by the 8 built-in methods. (XLSX 49 kb)
Genes (26): VEGFA, ZEB2, KLF4, EIF4E, NOTCH1, KLHL20, CDK6, ZEB1, TCF7L1, CREB1, CDC25A, SMAD4, WDR37, BCL2, CCNE2, ELMO2, SMAD3, PTEN, TP53INP1, KLF11, DNMT3A, ZFPM2, WASF3, E2F3, MYB, FOXO1

Column: 12859_2019_2861_MOESM2_ESM.xlsx-muTaME-sponge_2
Caption: As shown in Fig. **2**  The predicted miRNA sponge interactions by the 8 built-in methods. (XLSX 49 kb)
Genes (34): WDR37, CCND3, ZEB2, CCNE1, ZFPM2, RUNX2, SMAD4, KLHL20, KLF11, CCNE2, PPARA, SMAD2, PTEN, CDC42, SNAI2, WASF3, MECP2, BCL2, CCND2, DLC1, MAPK14, VEGFA, TCF7L1, ZBTB4, TP53INP1, BMI1, RECK, CDC25A, CASP3, ETS1, ZEB1, E2F3, ELMO2, FOXO1

Column: 12859_2019_2861_MOESM2_ESM.xlsx-cernia-sponge_1
Caption: As shown in Fig. **2**  The predicted miRNA sponge interactions by the 8 built-in methods. (XLSX 49 kb)
Genes (19): BDNF, ZEB2, ZEB1, FBXW7, E2F3, VEGFA, EIF4E, ZFPM2, FOXO1, MYB, NOTCH1, PTEN, CREB1, DNMT3A, CCNE1, NFIA, KRAS, MITF, SMAD3

Column: 12859_2019_2861_MOESM2_ESM.xlsx-cernia-sponge_2
Caption: As shown in Fig. **2**  The predicted miRNA sponge interactions by the 8 built-in methods. (XLSX 49 kb)
Genes (29): CCNE1, ELMO2, KLF11, WASF3, MITF, ETS1, PIK3R1, KLHL20, RUNX2, SMAD2, NFIA, BCL2L11, ZEB2, E2F3, WDR37, CCNE2, DLC1, CDC25A, ZFPM2, BCL2, SNAI2, ZEB1, DNMT3B, CCND3, YAP1, FOXO1, CCND2, BDNF, TCF7L1

Column: 12859_2019_2861_MOESM2_ESM.xlsx-integrateMethod-sponge_1
Caption: As shown in Fig. **2**  The predicted miRNA sponge interactions by the 8 built-in methods. (XLSX 49 kb)
Genes (30): CDC25A, KRAS, PTEN, ZEB1, ZEB2, EIF4E, CDK6, DNMT3A, ZFPM2, CCNE1, E2F3, CCNE2, BCL2, MITF, KLHL20, FOXO1, SMAD4, NOTCH1, CREB1, VEGFA, NFIA, BDNF, TCF7L1, MYB, KLF4, ELMO2, KLF11, PIM1, SMAD3, RECK

Column: 12859_2019_2861_MOESM2_ESM.xlsx-integrateMethod-sponge_2
Caption: As shown in Fig. **2**  The predicted miRNA sponge interactions by the 8 built-in methods. (XLSX 49 kb)
Genes (36): KLHL20, WDR37, E2F3, CCNE1, TCF7L1, SNAI2, WASF3, DLC1, CCND2, PTEN, ZEB2, KLF11, TP53INP1, ZEB1, CCNE2, ELMO2, RECK, CASP3, DNMT3B, SMAD2, FGF2, FOXO1, RUNX2, ETS1, BCL2L11, VEGFA, TIMP2, CDC25A, TWIST1, KDR, CCND3, MITF, PPARA, ZFPM2, BCL2, BIRC5
